Paper: PMC10828507
Gene lists read by software from the paper's tables and supplementary files (Rummagene). Names were converted to human gene symbols, whatever the organism studied; row order is not kept.

Column: 41467_2024_45057_MOESM1_ESM.pdf-4-Unnamed_1
Genes (8): CCL3, CCL4, IL13, IL1B, IL6, NLRP3, NR4A3, TNF

Column: 41467_2024_45057_MOESM1_ESM.pdf-7-Target
Genes (9): CCL3, CCL4, GAPDH, IL13, IL1B, IL6, NLRP3, NR4A3, TNF
